Paper: PMC12148877
Gene lists read by software from the paper's tables and supplementary files (Rummagene). Names were converted to human gene symbols, whatever the organism studied; row order is not kept.

Column: DataSheet1.docx-0-Common_name
Genes (285): CFD, PIK3CB, KDR, HTR1A, TACR1, PTPN11, CHRM2, POLA1, CAPN2, HSP90AB1, NMT1, GPBAR1, MET, BCHE, PTGER1, HSD17B2, SMO, UGCG, FABP2, PPP1CC, CASP6, JAK1, PRKCG, CDK9, ADA, SLC5A1, S1PR1, MAP3K11, TERT, HSD17B3, PARP1, AKR1C2, CDK2, SORD, CAPN1, ADORA2B, DYRK1A, MAPK8, AKR1C3, MMP1, ROCK2, TYK2, CACNA2D1, ELANE, PRKCD, MERTK, TGFBR1, IMPDH2, RASGRP1, MDM2, PLG, SLC22A6, PFKFB3, CD38, KDM2A, CDC25B, MAP3K5, CCR8, PGR, PTPN2, C5AR1, PTGER2, CENPE, TNF, PDE4D, ADRA1A, PTGER3, DUT, FYN, CDC45, CYP2C19, JUN, TTK, SERPINA6, PPARD, AXL, OPRK1, ADRA1D, LCK, MTOR, CTSL, GCK, LRRK2, PRKCE, TOP1, PLA2G1B, REN, CSNK1D, SPHK1, ROCK1, PTGES, NTRK1, GSK3B, MAP3K9, CES2, CASP8, SCN5A, CDC25A, AKR1B10, RPS6KB1, RIPK2, ESR2, CHUK, PTGER4, TGFBR2, SYK, SLC6A4, IDO1, VHL, PRKCQ, PRKCH, FABP5, INSR, PTPRC, ITK, MAPK3, TRPM8, S1PR2, PKM, MAPK9, STS, YES1, SPHK2, MAPK14, SLC6A5, CACNA1B, FASN, P2RX3, ABL1, ALOX5, KCNA3, KMT5A, PYGL, PRSS1, LIMK2, F2, AGTR1, SLC6A2, MAP3K10, HMGCR, CNR2, BACE1, MAPK11, FDFT1, PPP1CA, PRKCA, CYP17A1, SCN9A, GALR2, FAP, SLC18A3, NR1I2, HTR2A, TACR2, NR3C2, PPARG, SLC6A3, MAPK1, PTPN1, PRKCB, HIF1A, MAP3K20, SIRT2, PRCP, FGFR1, SIGMAR1, MAPKAPK2, POLB, KIT, CCKBR, CCR9, SMYD2, ALK, HSP90B1, CDK8, PLA2G7, EZH2, OPRD1, DRD1, CYP11B2, OPRM1, KDM5C, SHBG, MMP3, S1PR3, ACP1, PTGS1, ABCB1, MMP9, MAPK10, BCL2L1, CDC7, PDE2A, PLA2G2A, CYP11B1, PHF8, PTPRF, CYP19A1, CASP1, HSD11B2, EGFR, AKR1C1, NPY5R, SLC10A2, IKBKB, PDE10A, FFAR1, TRPV4, F2R, NR1H4, EPAS1, HSP90AA1, CTSD, FAAH, CASP7, HSD11B1, TTL, G6PD, CRHR2, CASP3, SRC, KCNA5, PPP2CA, GALR1, CNR1, PRKCZ, SRD5A2, CA1, SCARB1, PPP5C, IL1B, ESR1, PDE5A, CA2, IL6ST, PREP, CRHR1, ADORA2A, GSTM1, F10, CSF1R, PTGIR, NOS2, TRPV1, GYS1, IDH1, F2RL1, PTGS2, JAK2, ST6GAL1, AR, ITGAL, BDKRB1, ATP2A1, PABPC1, JAK3, UGT2B7, APP, EPHX2, PPARA, CCR1, PER2, PIK3CA, CYP51A1, VDR, MAP3K14, FABP4, ADORA3, CDK1, RORA, ACHE, OXTR, AURKB, NR3C1, KCNH2, NR1H3, SCD, DNTT, CDC25C, AURKA, TYRO3, NR1H2, VAV1, LIPE, CXCR3
